Source: Rummagene, which extracts columns of genes from supplementary tables. Genes are given as human symbols even where the study used another organism, and not in the table's order.

Genes (5): SMN1, NCAM1, PTPRC, ERG, CD68
Column: 262_2025_4210_MOESM1_ESM.docx-0-Unnamed_0

Paper: PMC12583360
